Paper: PMC8564675
Gene lists read by software from the paper's tables and supplementary files (Rummagene). Names were converted to human gene symbols, whatever the organism studied; row order is not kept.

Column: mmc2.xlsx-201703-TBP_inter-1-subunit1
Caption: Table S1
Genes (18): TAF1 TAF10 TAF11 TAF12 TAF13 TAF1B TAF1C TAF1D TAF2 TAF4 TAF4B TAF5 TAF6 TAF7 TAF8 TAF9 TAF9B TBP

Column: mmc2.xlsx-201703-TBP_inter-1-subunit2
Caption: Table S1
Genes (18): TAF1 TAF10 TAF11 TAF12 TAF13 TAF1C TAF1D TAF2 TAF3 TAF4 TAF4B TAF5 TAF6 TAF7 TAF8 TAF9 TAF9B TBP

Column: mmc3.xlsx-201703-TBP_intra-1-subunit1; mmc3.xlsx-201703-TBP_intra-1-subunit2
Caption: Table S2
Genes (20): BTAF1 TAF1 TAF10 TAF11 TAF12 TAF13 TAF1A TAF1C TAF1D TAF2 TAF3 TAF4 TAF4B TAF5 TAF6 TAF7 TAF8 TAF9 TAF9B TBP
